Paper: PMC11231188
Gene lists read by software from the paper's tables and supplementary files (Rummagene). Names were converted to human gene symbols, whatever the organism studied; row order is not kept.

Column: DataSheet1.docx-1-Gene
Genes (52): CHMP4B IL1A TP63 CASP5 GZMA NOD1 IRF1 PYCARD PRKACA IL18 CASP8 CHMP2A SCAF11 CASP3 CHMP3 IRF2 CASP4 GSDMD CHMP2B CASP9 CHMP6 GSDMB IL6 BAX CASP1 HMGB1 NLRP3 NLRP7 PJVK GSDMC ELANE TNF NOD2 GZMB PLCG1 GPX4 CHMP4C GSDMA AIM2 CHMP7 CASP6 NLRP1 CHMP4A NLRC4 TP53 NLRP6 CYCS TIRAP NLRP2 BAK1 GSDME IL1B

Column: DataSheet1.docx-2-Gene
Genes (10): CXCL9 SPINK1 ANXA2 PTK2B CACNA1D CDK6 APOL6 CXCL10 GAPDH DHRS2
